Paper: PMC4181418
Gene lists read by software from the paper's tables and supplementary files (Rummagene). Names were converted to human gene symbols, whatever the organism studied; row order is not kept.

Column: 12958_2014_Article_1263.nxml--Gene_symbol
Caption: treated with mifepristone [7] and/or from women with endometriosis [4]. We found 14 and 8**6**  Genes previously described to be progesterone regulated that are up-regulated in endometrium of subjects with repeated embryo implantation failureCD69NQO1SEC14L2NEK1CLGNTWF1LOC389332PAMGALNT1GRLF1NIPBLKHDRBS3GPM6BATP7A
Genes (8): KHDRBS3, PAM, NQO1, ARHGAP35, SEC14L2, GPM6B, CD69, CLGN
